Paper: PMC11143037
Gene lists read by software from the paper's tables and supplementary files (Rummagene). Names were converted to human gene symbols, whatever the organism studied; row order is not kept.

Column: 40618_2023_Article_2262.nxml-Table_1-Variable
Genes (18): CCDC80, CLIC3, DIO2, DNAJC21, HSPA5, ID4, LPCAT2, NPC2, PAX8, PDE8B, PTPRF, RPS4Y1, S100A2, S100A5, SLC25A29, SNX1, YBX3, ZFP36L1
